Source: Rummagene, which extracts columns of genes from supplementary tables. Genes are given as human symbols even where the study used another organism, and not in the table's order.

Genes (5): KHDC1L LRRFIP2 LUZP4 TDRD5 TDRD7
Column: jcav12p2537.nxml--RBP_name
Caption: obtain the following five RBPs for the construction of the prognostic model: TDRD5, LUZP4, LRRFIP**2**  Five prognosis-related RBPs identified by multivariate Cox regression analysisTDRD5LUZP4LRRFIP2TDRD7KHDC1L

Paper: PMC8040719
